Source: Rummagene, which extracts columns of genes from supplementary tables. Genes are given as human symbols even where the study used another organism, and not in the table's order.

Genes (36): IL15 BLNK STAT3 NOTCH1 EPCAM STAT1 IL13 CCL2 CDH1 CTLA4 MAGEA12 CCR7 CCL19 IFNA7 COL3A1 ICOS CTCFL VEGFA NOD1 IL4 IL18 ARG2 VEGFC IL2 RAG1 MBL2 ITGB3 ITGB1 CCL3 CCR2 NOD2 S100A7 HRAS IFNL2 IFNB1 IL9
Column: mmc8.xlsx-ST7-Unnamed_1

Genes (765): IKBKB TOLLIP C8A CEACAM6 CREBBP F13A1 MAPKAPK2 SERPING1 CD79B MIF PTGDR2 MAGEC2 ARG2 IL1RAP CXCL12 ITGAX CHUK CCR4 IL11RA TNFRSF13B IRF4 TBX21 CCR6 CD4 SLAMF6 JAM3 IFNB1 TMEFF2 C1S ST6GAL1 ATG10 IL36R CYFIP2 CCL1 TFE3 ZNF346 MAP2K1 CASP3 SH2D1B CD28 KLRD1 CCL14 REPS1 TNFRSF9 GZMB HLA-DPB1 C1R ITGAE CD99 IL7 CXCL5 MFGE8 ATG7 TNFSF13 MAGEA4 CSF1 MTMR14 ITGAM ROPN1 LAMP1 NUP107 IL4R CFB MS4A1 CFD ITGB3 NOTCH1 IGLL1 FOS MAGEC1 IRF5 CSF1R FCER1G ALCAM NEFL PSMB10 CCL22 ICAM3 PSMB8 ITGB1 CCL3L1 KLRB1 CD160 ITGA6 LTA MAP3K1 FCGR1A FADD PIK3CD IL22RA1 C8B PPIA FOXJ1 LTB KIR3DL3 POU2F2 CCL23 TNFRSF1B IFNL1 MAPK8 IL21 FAS CD48 GZMM TFRC IL1RN PBK CCND3 PASD1 CCL17 ALAS1 IL15 DDX50 MAGEA12 FUT7 SMAD3 RIPK2 MARCO PVR PDCD1LG2 CD63 SYCP1 PMCH CASP1 IL19 IFNAR1 FLT3LG PRG2 SELE ICAM1 SERPINB2 DOCK9 TFEB MAPK11 IL23A CX3CR1 ADA NRP1 ABCF1 IFI16 CCR1 ICOS IFNA1 FOXP3 SEMG1 GZMH CD36 OAS3 MEF2C PDGFC JAK2 MAPK14 PNMA1 TAB1 C5 IFNG KLRK1 MERTK TNFRSF14 NLRP3 LBP SH2D1A ATG12 IRF3 PRKCE ATG5 IL16 POLR2A CASP10 CD244 NFATC4 HLA-C RORA C1QA CCL21 FCER2 BCL6 SDHA MAP3K5 PSEN1 CLEC4C HLA-DQA1 F2RL1 SSX4 C7 TRAF3 CD55 TLR10 FN1 CTSG PYCARD IFNA8 PRF1 AICDA TUBB CD3E MAF COL3A1 ZNF143 ELK1 SMPD3 PLA2G1B TNFSF4 BAGE RRAD IRF1 SPO11 LILRA1 RAG1 IL26 TNFRSF10B EPCAM STAT1 MAPK3 VEGFA CX3CL1 TBK1 A2M LCK KLRC2 TREM2 LY9 GTF3C1 LTBR CXCL6 CYLD BCL2L1 TNFAIP3 CCR3 MAP2K2 TNFRSF11A BLNK SAP130 MYD88 TNFSF12 LILRA5 IFNA7 IL17B CD74 IL2RA BATF HLA-B ECSIT CCR9 PRM1 STAT2 SELPLG SPACA3 EP300 PIK3CG DHX16 AGK IL12A CD96 SOCS1 TLR4 ICOSLG CXCR4 TNFRSF12A SIGIRR CD27 LY96 FCGR3A CCL2 FCER1A SPP1 FCF1 CCL3 IFNA17 IL34 BTK IL17RA LAIR2 CD79A CXCR6 CD81 CKLF TARP TNFRSF13C TLR2 PSEN2 IRF8 IL12RB2 JAML TLR7 HLA-E EWSR1 CLEC4A LRP1 IFITM1 CCL19 CARD11 CCL4 USP39 IRAK4 PRKCD TAP1 NFATC2 CCRL2 CD24 AKT3 IGF2R HLA-DOB CD3G CEACAM8 CCL16 HLA-DRB4 AXL KIT POU2AF1 CEBPB CD34 NOL7 IL33R CD163 NCF4 RELA C3 TBP C1QBP CREB1 CCL8 ITGAL MAP4K2 TNFSF13B PLAUR ATG16L1 CSF2 CMKLR1 NFKBIA JAK1 AMMECR1L CXCR2 PTPRC CXCL14 LILRB2 FLT3 SLAMF1 PDGFRB TRAF6 TNFSF15 GZMA PAX5 TGFB1 CTSS MAP3K7 CXCL16 LY86 FEZ1 TLR1 LTF CD8A TPSAB1 IKBKG HRAS CXCL10 IL13 TXNIP CCL20 ERCC3 CXCR5 IL15RA MNX1 RORC ZNF205 ITGA5 IL13RA1 ITGB2 CD53 IL23R PSMB7 CXCL2 IL5 ITGA1 TICAM2 CNOT4 BTLA IL12B BLK CSF3R BMI1 DNAJC14 TTK RPS6 IRAK1 NFATC3 CD37 LILRB1 MS4A2 CFI TPTE CD1D YTHDF2 IL2RG IL3 CD38 TNFSF8 MAP2K4 NT5E ITGA4 CNOT10 CCL26 LCN2 IL3RA TICAM1 COG7 IL21R SYT17 TNFRSF18 CFP THY1 ANXA1 ITGA2 CD33 PDCD1 VCAM1 CD5 CEACAM1 IL18RAP ICAM4 CT45A1 GATA3 TNFSF18 EGR2 TLR6 TP53 NCAM1 KIR3DL1 UBC CD8B CR1 VEGFC IL7R LAMP3 TNFSF14 IL1A DUSP6 CD247 ITK SELL AIRE IL1RAPL2 SAA1 IL24 TNFSF10 ABL1 MPPED1 MST1R BID TRIM39 DPP4 C6 CSF2RB FCGR2A LAG3 TNFRSF11B CTSL CRP GZMK RIGI CXCL3 ZKSCAN5 MAGEA3 TAP2 MUC1 CD68 NFATC1 TRAF2 CXCR3 TANK TYK2 CLEC6A ITCH NOS2 CCL27 CCL11 TLR8 BCL10 MCAM HLA-G CASP8 TREM1 CD274 CYBB LRRN3 IL17RB GNLY IFI27 IL10 IRF7 CDKN1A HDAC3 CD180 TLR5 TXK BST1 ENG HLA-A GPATCH3 IFNAR2 ADORA2A C9 OSM NUBP1 CXCL13 S100A12 HLA-DRB3 SIGLEC1 MASP2 CD86 PLAU IRAK2 IL2RB CXCL9 CD22 C4BPA S100A8 ABCB1 THBS1 CLEC7A ITGB4 IL32 IDO1 CD40 PSMD7 CD46 STAT3 S100A7 HLA-DQB1 XCL2 LCP1 HLA-DRA CCL18 IL18R1 CD80 IRF2 IL6R CD84 TGFB2 NLRC5 CD1C SPINK5 CTSW ETS1 IRGM CTAGE1 PECAM1 CD209 CD19 TIRAP LIF CXCL8 LILRB3 HLA-DMA STAT4 MAGEA1 SPA17 RUNX1 GUSB TLR9 ANP32B ENTPD1 IL18 CD83 ITGA2B IFIH1 IFNL2 TNFRSF10C CTCFL IKBKE IL17A CD9 CD6 COLEC12 GAGE1 IL13RA2 C1QB CXCL11 MEFV RELB XCR1 CD276 NOD1 MRPS5 SLAMF7 ZAP70 KLRC1 IL6 NFKB2 PIN1 ICAM2 HCK MME SH2B2 DUSP4 ATF1 C4B JAK3 IL1R2 C8G CAMP CD70 EGR1 SMAD2 IL2 LGALS3 POLR1G CDK1 RUNX3 KLRG1 PRPF38A PSMB9 CTLA4 CC2D1B SBNO2 DDX43 THBD MR1 CD207 FYN CSF3 C3AR1 GPI SPANXB1 ELANE LAMP2 CCL28 CD164 CD3D CD14 CXCL1 IL12RB1 CR2 HMGB1 IL10RA TNF TAPBP SLC11A1 IGF1R BIRC5 NCR1 CDH5 SF3A3 IL9 IL1R1 C2 HAMP INPP5D F12 CD59 CD44 SPN CCR5 ULBP2 PTGS2 MAGEB2 FUT5 ARG1 IFNGR1 NFKB1 G6PD TNFRSF8 ISG20 APP ATF2 DMBT1 IL1B EDC3 CD47 MX1 IL4 MBL2 MAVS PRAME EOMES NOD2 SYK MICA CCR2 IFIT1 TIGIT KIR3DL2 CLU TMUB2 REL FCGR2B IFIT2 IL17F IFITM2 TCF7 IL6ST TNFRSF4 TLK2 CD200 PPARG TNFSF11 CD2 CCL7 ILF3 IL22RA2 IL27 USP9Y CCL5 TLR3 IL5RA MSR1 CD1A BST2 HSD11B1 SSX1 MRC1 CMA1 FPR2 IL22 IFI35 IL25 DEFB1 S100B HLA-DMB CTSH LILRA4 CD58 APOE PPBP HPRT1 MAPK1 CARD9 CDH1 CTAG1B CREB5 CD7 KLRF1 EIF2B4 STAT5B EBI3 MASP1 STAT6 IFNA2 HLA-DPA1 CCR7 CD1B HAVCR2 ATM ISG15 CCL15 LYN CD40LG MICB AMBP CLEC5A TNFRSF17 IL11 CHIT1 BAX PLA2G6 TNFRSF1A ZC3H14 LTK CXCR1 CCL25 TAL1 CCL24 BCL2 CCL13 CD1E
Column: mmc10.xlsx-ST9-Unnamed_1

Paper: PMC11148804
